Paper: PMC13657596
Source: Rummagene, which extracts columns of genes from supplementary tables. Genes are given as human symbols even where the study used another organism, and not in the table's order.

Column: v1.xml-Table_4-Targets
Genes (5): CYP3A4, EGFR, ESR1, MMP9, PTGS2

Column: medi-105-e51011-s002.xlsx-Sheet1-MTNR1B
Genes (63): ABCB1, ABCG2, ACHE, ADORA1, ADRA2C, ADRB1, ADRB2, AKR1B1, ALDH2, ALOX5, APP, AR, BACE1, BCHE, CA2, CDK5, CES1, CYP19A1, CYP1A2, CYP1B1, CYP2C19, CYP2C9, CYP2D6, CYP3A4, DRD2, DRD4, EGFR, EP300, ESR1, ESR2, F3, FABP4, FLT3, GRK6, HSP90AA1, HTR2A, IL2, MAOB, MGAM, MMP1, MMP2, MMP9, NOS2, NOX4, NR1H4, NR3C1, PARP1, PIK3CA, PIK3CB, PTGS1, PTGS2, PTPN1, PTPN11, SHBG, SLC22A2, SLC22A6, SLC6A3, SLC6A4, TERT, TLR9, TTR, TYR, XDH
